Paper: PMC11670263
Source: Rummagene, which extracts columns of genes from supplementary tables. Genes are given as human symbols even where the study used another organism, and not in the table's order.

Column: jmir_v26i1e54636_app1.pdf-0-
Genes (8): RPS18, RPS13, RPS17, RPS15, RPS20, RPS21, RPS19, RPS16
